Source: Rummagene, which extracts columns of genes from supplementary tables. Genes are given as human symbols even where the study used another organism, and not in the table's order.

Genes (11): TNFRSF11B SERPINE1 CD274 INHBA APOE CASP9 FABP3 A2M SELENOP F3 ABCB1
Column: srep37351.nxml--Gene_Symbol
Caption: It was identified that 91 out of 532 DEGs were potential secreted proteins (Supplementary **Table 1**)  The gene expression and potential clinical application of 11 selected secreted genesA2MTNFRSF11BAPOESEPP1CASP9FABP3F3SERPINE1CD274ABCB1INHBA

Genes (90): NCCRP1 CXCL2 THBS1 GAL3ST4 DKK3 ECM1 S100P GPX3 AKR1B10 EPCAM NT5E RAB3B GDF15 TCN1 CFI ITGA11 GPRC5B SPINK1 CREB5 LAMC2 H4C11 CXCL8 ENO3 TNFRSF11B INHBA EFEMP1 APOE ENO2 C4BPA PRKCH ALPP CXCR4 TACSTD2 GDPD3 ACTG2 PSCA MPZL2 TGFB2 SERPINE1 KRT18 AOX1 CASP9 IL11 CSF1 TGFBI CCL20 MMP7 MUC13 CD55 VTN FN1 EPHB2 TNFAIP3 LPL LGR6 GGT1 HPGD IDH1 GNG2 TAGLN C1orf116 FABP3 F3 PECAM1 CD274 A2M IGFBP3 KRT1 PZP EVI2B SELENOP ABCB1 AXL H2BC17 NDRG1 FOLR1 COL1A1 HPX ACP3 ITGB8 MGAT4A MAMDC2 SLC12A3 ASNS CLDN1 TSPAN9 KRT75 PTX3 CRYAB ANPEP
Column: srep37351-s1.docx-0-GeneSymbol
Caption: Supplementary Information

Paper: PMC5112590
